Paper: PMC6517443
Source: Rummagene, which extracts columns of genes from supplementary tables. Genes are given as human symbols even where the study used another organism, and not in the table's order.

Column: 41598_2019_43758_MOESM4_ESM.xls-Up-regulated-Up-regulated_protein-coding_genes_on_knockdown_of_HKlincR1
Caption: (223 up-regulated and 96 down-regulated; Fold change >1.5 and FDR < 0.05; Supplementary Table **S3**)  Table S2
Genes (93): DDX10 SLC6A9 ULBP1 SLC43A1 SLC25A27 CFAP263 ZFP69B CARS1 PPP1R15A GARS1 SERF1A BEST1 MYC ALDH1L2 PABPC1L SARS1 ZNF333 OSBPL6 PSAT1 TCEA1 GFPT1 ANKRD1 ARRDC4 ABI3BP ASNS NIBAN1 SERPINE1 RAB39B CEBPG TLCD5 ANK2 PTHLH UBE2L6 IFRD1 CALB2 GOLGA8A SNCG TRIM25 UNC5B CEP120 MARS1 SESN2 MKNK2 WARS1 LRRC63 RGS16 AKNA FBXL13 FOSL1 PCK2 HOXB9 HIC1 RNF125 RGS7 OGT AREG DDIT3 FUT1 GDPD1 GADD45A LMOD3 KCNG1 ZNF391 CBS ARHGEF28 SLC9A1 GTPBP2 SYNE1 TUBE1 IL12A TSEN15 IGF2BP2 EIF4EBP1 PPM1M LURAP1L MORN4 PXK SHISA3 KIF21B RPS6KA2 PRR16 INHBE PHGDH ZNF517 GPR65 SRGAP1 JMY RBCK1 SLC1A4 ARHGEF2 PROSER1 SYBU GOLGA8N

Column: 41598_2019_43758_MOESM4_ESM.xls-Up-regulated-Unnamed_6
Caption: (223 up-regulated and 96 down-regulated; Fold change >1.5 and FDR < 0.05; Supplementary Table **S3**)  Table S2
Genes (91): GADD45A PXK EIF4EBP1 SLC25A27 ZNF517 LURAP1L BEST1 RAB39B ASNS CBS TCEA1 MORN4 KIF21B LRRC63 GOLGA8N WARS1 DDIT3 ANKRD1 FOSL1 SLC9A1 PROSER1 AREG KCNG1 SYBU IL12A GDPD1 RNF125 SERPINE1 INHBE ULBP1 CEP120 ZNF391 IFRD1 TLCD5 HOXB9 GPR65 GTPBP2 CARS1 CALB2 ARHGEF2 GFPT1 MKNK2 SRGAP1 FBXL13 TRIM25 RGS7 HIC1 PCK2 DDX10 PSAT1 LMOD3 MYC ZNF333 FUT1 CEBPG OGT ABI3BP PHGDH SLC6A9 SLC43A1 JMY PABPC1L RGS16 GOLGA8A AKNA ALDH1L2 PPM1M RPS6KA2 ANK2 SLC1A4 TUBE1 OSBPL6 SNCG IGF2BP2 PPP1R15A UBE2L6 PTHLH SERF1A CFAP263 ARHGEF28 RBCK1 NIBAN1 TXNIP SYNE1 PRR16 ZFP69B SESN2 TSEN15 ARRDC4 SHISA3 UNC5B

Column: 41598_2019_43758_MOESM4_ESM.xls-Down-regulated-Down-regulated_protein-coding_genes_on_knockdown_of_HKlincR1
Caption: (223 up-regulated and 96 down-regulated; Fold change >1.5 and FDR < 0.05; Supplementary Table **S3**)  Table S2
Genes (221): TP53INP2 GPRIN1 SPTB CPLX2 TCF7L1 LHFPL2 RPRD1B DNAJB1 NTN1 HILPDA TTYH3 CORO6 TP53I11 ANKRD6 RNF34 PELI3 KCTD9 CTDSPL TACC1 RRAGA NUDT16L1 HMGCS1 EPHB2 TUBB2B MCAM DSTYK REEP1 PRKACA SYT17 DKK1 CA9 RASSF2 DAZ4 ZC3HAV1L IL7R CLDND1 CCNE2 TRIAP1 ITPKA GPR153 EFR3A NID1 CRLF2 NPTX2 BAG1 PAX7 TMEM154 GYS1 DEPDC1 BCL2L12 APBB1 HSPA2 SLC9A6 FNIP2 DSEL S100A3 GPRC5B RBM47 KLHL42 SALL1 IGSF3 SLC31A2 CCNG2 AK4 RARG MMP1 S1PR5 AKAP12 SLC30A3 TENT5A ULBP2 SEMA6B GNAO1 FOXF2 BRICD5 TNC FGFR4 NDRG2 ELOVL5 SLC25A40 CEMIP2 NOMO3 DNER MVD ECEL1 CD59 SASS6 PTGS2 SHQ1 MOB3B ERBB3 ELF3 BICD2 NEK7 DIO2 RGS4 NSDHL TRIM23 NR4A3 NRN1 VOPP1 DYNLT3 ACAT2 MYBL1 STAT5A TLR4 CCNF BOLA2B ENO2 PTK7 CHMP1A AXIN2 PRUNE2 DHCR24 CEP43 SIX2 KCTD2 UBXN2B TMED10 ATP6V1C1 CCDC69 PARD6G MSMO1 E2F8 MUC1 UST PARD6B GPC4 RAB38 N4BP2 FGFBP1 SQLE NRGN TNIK ARHGAP1 B4GAT1 SPCS3 FZD1 AP1S1 SLC26A6 CDC6 DIRAS1 ETNK2 ARL2BP IFRD2 UAP1L1 EFNA1 AACS PRKAR1A LGMN ATP6AP2 JAZF1 SDF2L1 KATNAL1 WDR6 HTR1B AMMECR1 TRIM24 GTF2A1 ACOX2 RDH11 HSD17B7 FBXO21 ERO1B NAA16 SYTL4 ARL4C IL1B MBOAT2 FBLN5 CPEB4 SPART GOLPH3 FEN1 NPTX1 RASSF4 TXNRD1 CADM4 NEU1 CAPN5 SLC25A30 LHX4 SNCA AQP3 BLMH DTD2 MAP3K9 COL1A1 TNFRSF19 SLC25A29 SRRM3 LATS2 CHST12 FAM117B HOXA13 IDI1 TUBA1C TASP1 FZD5 FGFR3 RASSF7 NCS1 ARVCF RNF38 ZDHHC12 ERO1A RUBCN DOK4 SOX9 PLA2G15 PRRG4 RORA KLHL15 SMC1A CYP26B1 FBXO2 GAS1 SLC35G2 INSIG1 LGR4 RAB15

Column: 41598_2019_43758_MOESM4_ESM.xls-Down-regulated-Unnamed_6
Caption: (223 up-regulated and 96 down-regulated; Fold change >1.5 and FDR < 0.05; Supplementary Table **S3**)  Table S2
Genes (221): AMMECR1 E2F8 TACC1 MSMO1 NDRG2 TRIM24 LHX4 ERBB3 CA9 SQLE SLC25A30 FZD1 PTK7 TNFRSF19 CCNE2 DOK4 MUC1 ZC3HAV1L MCAM RRAGA PTGS2 RBM47 BICD2 IFRD2 BOLA2B PRRG4 INSIG1 WDR6 SALL1 APBB1 CORO6 NOMO3 ARHGAP1 KCTD2 RORA PARD6G RGS4 DEPDC1 ITPKA SLC31A2 GPR153 NUDT16L1 RDH11 PELI3 RNF34 DSTYK LATS2 S1PR5 CCDC69 ULBP2 SMC1A ENO2 ATP6AP2 COL1A1 IL1B SLC25A29 BCL2L12 LGMN FNIP2 FAM117B ELF3 NPTX2 BAG1 CD59 ARL2BP AQP3 NAA16 TMEM154 SHQ1 DNER TRIM23 SPART MVD ARVCF N4BP2 CPLX2 SLC30A3 CTDSPL IDI1 HSD17B7 VOPP1 AK4 SLC35G2 HOXA13 PRKAR1A NPTX1 RASSF4 TTYH3 UAP1L1 FGFR3 NRGN GTF2A1 HSPA2 NR4A3 CYP26B1 NRN1 FGFBP1 TCF7L1 CLDND1 SPTB TLR4 CADM4 UBXN2B GPRIN1 FGFR4 SYTL4 ETNK2 DHCR24 GNAO1 SEMA6B CDC6 TNC SDF2L1 TUBA1C SYT17 ACAT2 RASSF7 NEU1 IL7R SLC26A6 RUBCN CCNF ECEL1 FBLN5 DTD2 SLC9A6 SRRM3 STAT5A FOXF2 TENT5A UST BRICD5 ERO1A TP53I11 KLHL42 SLC25A40 EPHB2 DIRAS1 AACS DSEL PLA2G15 DNAJB1 TRIAP1 TP53INP2 PRKACA GPRC5B RAB15 GAS1 CHST12 AP1S1 NTN1 DKK1 SPCS3 ACOX2 EFR3A DYNLT3 RNF38 CHMP1A PARD6B LHFPL2 CEP43 TASP1 DIO2 GYS1 TXNRD1 RASSF2 CAPN5 TNIK PRUNE2 MMP1 HTR1B FBXO2 ELOVL5 NSDHL GOLPH3 MAP3K9 SIX2 CASTOR2 ANKRD6 NID1 FEN1 RAB38 S100A3 ERO1B GPC4 RPRD1B CEMIP2 NEK7 EFNA1 MOB3B MBOAT2 HMGCS1 RARG AXIN2 BLMH IGSF3 HILPDA KATNAL1 SASS6 LGR4 FZD5 NCS1 ATP6V1C1 TUBB2B AKAP12 CRLF2 ZDHHC12 KLHL15 DAZ4 TMED10 JAZF1 SOX9 REEP1 FBXO21 ARL4C KCTD9 CPEB4 CCNG2 MYBL1 SNCA PAX7
